Paper: PMC10869540
Gene lists read by software from the paper's tables and supplementary files (Rummagene). Names were converted to human gene symbols, whatever the organism studied; row order is not kept.

Column: fpubh-12-1279642.nxml-Table_3-Safety_risks_1
Genes (8): EDC4, ME3, ME1, PNMA3, PNMA6A, PCDHGB7, ME2, FAT1
